Gene lists read by software from the paper's tables and supplementary files (Rummagene). Names were converted to human gene symbols, whatever the organism studied; row order is not kept.

Genes (2358): A1BG, A2M, A2ML1, AARS1, ABCD3, ABCE1, ABCF1, ABCF2, ABCF3, ABHD14B, ABHD17B, ABHD17C, ABI1, ABI3BP, ABRACL, ACAA1, ACAA2, ACAD9, ACADM, ACADS, ACADVL, ACAT1, ACAT2, ACBD3, ACIN1, ACLY, ACO1, ACO2, ACOT11, ACOT13, ACOT7, ACOX1, ACOX3, ACP1, ACP3, ACP7, ACSL1, ACSL3, ACTA1, ACTBL2, ACTG2, ACTN1, ACTN2, ACTN3, ACTN4, ACTR1A, ACTR2, ACTR3, ADAM10, ADAR, ADH1B, ADH5, ADK, ADRM1, ADSL, ADSS2, AEBP1, AFM, AGA, AGK, AGL, AGO2, AGRN, AGT, AHCY, AHNAK, AHNAK2, AHSA1, AHSG, AIF1, AIFM1, AIMP1, AIMP2, AK1, AK2, AK3, AK4, AKR1A1, AKR1B1, AKR1B10, AKR1C2, AKR1C3, AKR1D1, AKR1E2, AKT1, ALAD, ALB, ALCAM, ALDH16A1, ALDH18A1, ALDH1A1, ALDH2, ALDH3A1, ALDH3A2, ALDH4A1, ALDH5A1, ALDH7A1, ALDH9A1, ALDOA, ALDOC, ALG2, ALOX12B, ALOX15B, ALOXE3, ALYREF, AMBP, AMDHD2, AMPD3, ANK1, ANP32A, ANP32B, ANPEP, ANXA1, ANXA11, ANXA2, ANXA3, ANXA4, ANXA5, ANXA6, ANXA7, ANXA8, ANXA8L1, ANXA9, AOC3, AP1B1, AP1G1, AP1M2, AP2A1, AP2A2, AP2B1, AP2M1, AP2S1, AP3B1, AP3D1, APBA1, APCS, APEH, APEX1, API5, APMAP, APOA1, APOA2, APOA4, APOB, APOC1, APOC3, APOD, APOE, APOH, APOL1, APRT, AQP1, ARCN1, ARF4, ARF5, ARF6, ARFIP1, ARG1, ARHGAP1, ARHGDIA, ARHGDIB, ARL1, ARL3, ARL6IP5, ARL8B, ARPC1A, ARPC1B, ARPC2, ARPC3, ARPC4, ARPC5, ARPC5L, ARPIN, ARSA, ARSF, ASAH1, ASPH, ASPN, ASPRV1, ASS1, ATG3, ATG7, ATIC, ATL2, ATL3, ATOX1, ATP12A, ATP1A1, ATP1A4, ATP1B1, ATP1B3, ATP2A2, ATP2B4, ATP5F1A, ATP5F1B, ATP5F1C, ATP5F1D, ATP5ME, ATP5MF, ATP5MG, ATP5MK, ATP5PB, ATP5PD, ATP5PF, ATP5PO, ATP6AP1, ATP6V0A1, ATP6V0D1, ATP6V1A, ATP6V1B2, ATP6V1C2, ATP6V1D, ATP6V1E1, ATP6V1F, ATP6V1G1, ATP6V1H, AZGP1, B2M, BAG3, BAIAP2, BANF1, BASP1, BAX, BAZ1A, BCAM, BCAP31, BDH2, BGN, BICD2, BID, BKGD, BLMH, BLOC1S2, BLVRA, BLVRB, BOLA2, BPIFA1, BPIFB1, BPIFB2, BPNT1, BRCC3, BRIX1, BRK1, BROX, BSG, BTF3, BTF3L4, BUB3, BYSL, BZW1, BZW2, C11orf68, C11orf98, C1QA, C1QB, C1QBP, C1QC, C1S, C2, C3, C4A, C4BPA, C5, C6, C8A, C8B, C8G, C9, CA1, CA12, CA6, CAB39, CACYBP, CAD, CALD1, CALML3, CALML5, CALR, CALU, CAMK2D, CAND1, CANX, CAP1, CAPG, CAPN1, CAPN2, CAPNS1, CAPNS2, CAPRIN1, CAPS, CAPZA1, CAPZA2, CAPZB, CARD18, CARHSP1, CARS1, CASK, CASP1, CASP14, CAST, CAT, CAV1, CAVIN1, CAVIN3, CBR1, CBR3, CBX1, CBX3, CBX5, CCAR2, CCDC6, CCS, CCT2, CCT3, CCT4, CCT5, CCT6A, CCT7, CCT8, CD109, CD14, CD1A, CD1D, CD207, CD276, CD2AP, CD36, CD44, CD47, CD59, CD74, CD9, CDC37, CDC42, CDC5L, CDCP1, CDH1, CDH13, CDH3, CDK5RAP3, CDSN, CEACAM5, CELSR2, CENPX, CFB, CFD, CFH, CFL1, CHCHD3, CHDH, CHI3L2, CHMP2A, CHMP3, CHMP4A, CHMP4B, CHP1, CIAO1, CIAPIN1, CISD1, CKAP4, CKAP5, CKB, CKM, CKMT1A, CKMT2, CLCA2, CLEC3B, CLIC1, CLIC3, CLIC4, CLINT1, CLIP1, CLN8, CLNS1A, CLTB, CLTC, CLU, CLUH, CMA1, CMAS, CMPK1, CNDP2, CNN1, CNN2, CNOT12, CNP, CNPY2, COASY, COG3, COL10A1, COL12A1, COL14A1, COL15A1, COL16A1, COL17A1, COL18A1, COL1A1, COL1A2, COL21A1, COL2A1, COL3A1, COL4A1, COL4A2, COL4A5, COL4A6, COL5A1, COL5A2, COL5A3, COL6A1, COL6A2, COL6A3, COL6A6, COL7A1, COL8A2, COLGALT1, COMMD2, COMMD4, COMT, COPA, COPB1, COPB2, COPE, COPG1, COPS2, COPS3, COPS4, COPS5, COPS8, COPZ1, CORO1A, CORO1B, CORO1C, CORO7, COTL1, COX4I1, COX5A, COX5B, COX6A1, COX6C, COX7A2, COX7C, COXFA4, COXFA4L2, CP, CPA3, CPA4, CPE, CPM, CPN2, CPNE1, CPNE3, CPQ, CPSF6, CPT2, CPVL, CRABP2, CREG1, CRIP2, CRKL, CRNN, CRYAB, CRYBG1, CRYZ, CS, CSDE1, CSE1L, CSK, CSNK1A1, CSNK2A2, CSNK2B, CSRP1, CST1, CST2, CST3, CST4, CST6, CSTA, CSTB, CTBP1, CTBS, CTHRC1, CTNNA1, CTNNB1, CTNND1, CTPS1, CTSA, CTSB, CTSC, CTSD, CTSG, CTSH, CTSV, CTSZ, CTTN, CUL1, CUL4A, CWH43, CYB5B, CYB5R1, CYB5R2, CYB5R3, CYC1, CYCS, CYFIP1, CYP4F22, CYP4X1, CYP4Z1, CYRIB, CYSRT1, DAD1, DARS1, DAZAP1, DBI, DBN1, DBNL, DBT, DCD, DCN, DCPS, DCTD, DCTN1, DCTN2, DCTN3, DCXR, DDAH2, DDB1, DDOST, DDRGK1, DDT, DDX1, DDX17, DDX21, DDX23, DDX27, DDX39A, DDX39B, DDX3X, DDX42, DDX46, DDX5, DDX6, DECR1, DEK, DENND4C, DERA, DES, DGKA, DHCR24, DHCR7, DHRS1, DHRS7, DHX15, DHX9, DIABLO, DIAPH1, DIAPH2, DIS3, DKC1, DLAT, DLD, DLST, DMBT1, DMKN, DNAJB1, DNAJB11, DNAJC13, DNAJC3, DNAJC7, DNAJC8, DNASE1L2, DNASE2, DNM1L, DNM2, DNM3, DNPEP, DPM1, DPP3, DPP4, DPP7, DPT, DPY30, DPYD, DPYSL2, DPYSL3, DR1, DRAP1, DRG1, DSC1, DSC2, DSC3, DSG1, DSG2, DSG3, DSP, DST, DSTN, DTD1, DTYMK, DUOX1, DUSP14, DUSP23, DUSP3, DYNC1H1, DYNC1I2, DYNC1LI1, DYNC1LI2, DYSF, EBNA1BP2, EBP, ECH1, ECHDC1, ECHS1, ECM1, ECPAS, EDC4, EDF1, EEA1, EEF1A2, EEF1B2, EEF1D, EEF1E1, EEF1G, EEF2, EFCAB5, EFEMP1, EFHD2, EFTUD2, EGFR, EHD1, EHD2, EHD4, EIF2A, EIF2AK2, EIF2B3, EIF2B4, EIF2S1, EIF2S2, EIF2S3, EIF3A, EIF3B, EIF3D, EIF3E, EIF3F, EIF3G, EIF3H, EIF3I, EIF3J, EIF3L, EIF4A1, EIF4A2, EIF4A3, EIF4B, EIF4E, EIF4G1, EIF4G2, EIF4H, EIF5, EIF5A, EIF5B, EIF6, ELANE, ELAVL1, ELN, ELOB, ELOC, ELOVL4, ELP1, EMC1, EMD, EMILIN1, EML2, EML4, EML5, ENDOD1, ENDOU, ENG, ENO1, ENO2, ENOPH1, EPB41L1, EPB42, EPHA7, EPHX1, EPHX3, EPPK1, EPRS1, EPS8L1, EPS8L2, ERAP1, ERG28, ERGIC1, ERH, ERLIN1, ERLIN2, ERMP1, ERO1A, ERP29, ERP44, ESD, ESRP2, ESYT1, ESYT2, ESYT3, ETF1, ETFA, ETFB, ETHE1, EVPL, EWSR1, EXOC1, EXOC3, EXOSC4, EZR, F11R, F12, F13A1, F2, FABP4, FABP5, FAH, FAHD1, FAM120A, FAM162A, FARSA, FARSB, FASN, FAT2, FAU, FBL, FBLL1, FBLN1, FBLN2, FBLN5, FBN1, FBP1, FCER1G, FCGBP, FCGR3A, FDPS, FDXR, FEN1, FERMT1, FERMT3, FGA, FGB, FGG, FH, FHL1, FHL3, FIS1, FKBP10, FKBP1A, FKBP2, FKBP3, FKBP4, FKBP5, FKBP9, FLAD1, FLG, FLG2, FLII, FLNA, FLNB, FLNC, FLOT1, FLOT2, FLT1, FMO2, FMOD, FN1, FNTA, FSCN1, FTH1, FTL, FTO, FUBP1, FUBP3, FUCA1, FUS, FXR1, G3BP1, G6PD, GAA, GALC, GALE, GALK1, GAN, GANAB, GAPDH, GAPDHS, GAPVD1, GAR1, GARS1, GART, GBA1, GBA2, GBE1, GBP1, GBP2, GBP6, GC, GCHFR, GCLC, GCN1, GDA, GDI1, GDI2, GDPD3, GET3, GFM1, GFPT1, GFUS, GGCT, GGH, GGT5, GH2, GIMAP4, GIPC1, GIT1, GJA1, GLA, GLB1, GLG1, GLO1, GLOD4, GLRX, GLRX3, GLTP, GLUL, GM2A, GMDS, GMFB, GMPPA, GMPPB, GMPR2, GMPS, GNA11, GNA13, GNA15, GNAI1, GNAI2, GNAI3, GNAS, GNB1, GNB2, GNG12, GNG5, GNL3, GNPDA1, GNPDA2, GNS, GOLGA2, GOLGA3, GOLGA7, GOPC, GOT1, GOT2, GP1BB, GPC1, GPD2, GPHN, GPI, GPLD1, GPNMB, GPS1, GPT, GPX1, GPX3, GPX4, GRB2, GRHPR, GRIA2, GRPEL1, GRWD1, GSDMA, GSDMC, GSDME, GSN, GSPT1, GSPT2, GSR, GSS, GSTK1, GSTM1, GSTM3, GSTO1, GSTP1, GTF2I, GUSB, GYG1, GYS1, H1-0, H1-10, H1-2, H1-3, H1-4, H1-5, H2AC21, H2BC11, H3-7, H4C1, H6PD, HACD3, HADH, HADHA, HADHB, HAGH, HAL, HARS1, HAS1, HBA1, HBB, HBD, HBG1, HBG2, HCFC1, HDGF, HDHD2, HDHD5, HDLBP, HEBP2, HEPHL1, HEXA, HEXB, HGS, HIBADH, HIBCH, HIGD1A, HIKESHI, HINT1, HIP1, HIP1R, HK1, HK2, HLA-A, HLA-B, HLA-DRA, HLA-DRB1, HLA-DRB3, HMGB1, HMGB2, HMGB3, HMGCS2, HMOX1, HMOX2, HNRNPA0, HNRNPA1, HNRNPA2B1, HNRNPA3, HNRNPAB, HNRNPC, HNRNPD, HNRNPDL, HNRNPF, HNRNPH1, HNRNPH2, HNRNPH3, HNRNPK, HNRNPL, HNRNPM, HNRNPR, HNRNPU, HNRNPUL1, HNRNPUL2, HP, HP1BP3, HPR, HPRT1, HPSE, HPX, HRG, HRNR, HS1BP3, HSBP1, HSD17B10, HSD17B12, HSD17B4, HSP90AA1, HSP90AB1, HSP90B1, HSPA2, HSPA4, HSPA4L, HSPA5, HSPA8, HSPA9, HSPB1, HSPB6, HSPD1, HSPE1, HSPG2, HSPH1, HTATIP2, HTRA1, HUWE1, HYDIN, HYOU1, IAH1, IARS1, IARS2, ICAM1, IDE, IDH1, IDH2, IDH3A, IDH3G, IDS, IFI16, IFI30, IGF2BP3, IGF2R, IGFBP7, IGLL5, IGSF3, IL18, IL1RN, IL36G, IL37, IL4I1, ILF2, ILF3, ILK, IMMT, IMPA1, IMPA2, IMPDH1, IMPDH2, INF2, IPO4, IPO5, IPO7, IPO9, IQGAP1, IQGAP2, IRF6, ISOC1, IST1, ITGA1, ITGA2, ITGA2B, ITGA3, ITGA6, ITGAM, ITGAX, ITGB1, ITGB2, ITGB4, ITGB6, ITIH1, ITIH2, ITIH3, ITIH4, ITIH5, ITPA, IVD, IVL, JCHAIN, JMJD7, JPT2, JUP, KARS1, KCTD12, KDSR, KHDRBS1, KHSRP, KIF5B, KLC1, KLC3, KLK10, KLK11, KLK13, KLK14, KLK3, KLK5, KLK6, KLK7, KNG1, KPLCE, KPNA2, KPNB1, KPRP, KRAS, KREMEN2, KRT1, KRT10, KRT12, KRT13, KRT14, KRT15, KRT16, KRT17, KRT18, KRT19, KRT2, KRT23, KRT24, KRT25, KRT27, KRT28, KRT3, KRT31, KRT33B, KRT34, KRT36, KRT4, KRT5, KRT6A, KRT6B, KRT7, KRT71, KRT72, KRT73, KRT75, KRT76, KRT77, KRT78, KRT79, KRT8, KRT80, KRT84, KRT9, KTN1, KYNU, LACRT, LACTB, LAD1, LAMA1, LAMA3, LAMA4, LAMA5, LAMB1, LAMB2, LAMB3, LAMC1, LAMC2, LAMP1, LAMP2, LAMTOR1, LAMTOR3, LANCL1, LAP3, LARP1, LARS1, LASP1, LBP, LCN1, LCN2, LCP1, LDHA, LDHB, LEMD2, LETM1, LGALS1, LGALS3, LGALS3BP, LGALS7, LGALSL, LHPP, LIMA1, LIMS1, LIN7C, LLGL1, LMAN1, LMAN2, LMAN2L, LMNA, LMNB1, LMNB2, LMOD1, LNPEP, LONP1, LPA, LPCAT2, LPO, LPP, LRBA, LRG1, LRPAP1, LRPPRC, LRRC15, LRRC40, LRRC47, LRRC59, LRRFIP1, LRRK1, LSM2, LSM3, LSM5, LSM8, LSP1, LTA4H, LTBP2, LTF, LUC7L2, LUC7L3, LUM, LXN, LY6D, LY6G6C, LYPLA1, LYPLA2, LYZ, LZIC, M6PR, MAB21L4, MACF1, MACROH2A1, MACROH2A2, MAK, MAL2, MAN2B1, MAN2B2, MANF, MANSC1, MAOA, MAOB, MAP2K1, MAP4, MAPK1, MAPK13, MAPK14, MAPK3, MAPRE1, MARCKS, MARS1, MAT2A, MAT2B, MATN2, MATR3, MBOAT7, MCAM, MCCC2, MCM10, MCM3, MCM5, MCTS1, MDH1, MDH2, ME1, ME2, MEAK7, MED23, MEMO1, METAP1, METAP2, MFAP4, MFGE8, MGST1, MGST2, MGST3, MICALL1, MIF, MIMS2, MLEC, MME, MMP10, MMP14, MMP9, MOB2, MOGS, MOV10, MPO, MPST, MRI1, MROH6, MRPL41, MRPS23, MRPS34, MSH4, MSN, MT-CO2, MTA2, MTAP, MTCH2, MTDH, MTHFD1, MTPN, MUC5B, MVD, MVP, MYBBP1A, MYBPC2, MYCBP2, MYDGF, MYG1, MYH1, MYH10, MYH11, MYH13, MYH14, MYH2, MYH4, MYH6, MYH8, MYH9, MYL1, MYL11, MYL6, MYL9, MYLK, MYO18A, MYO1B, MYO1C, MYO1D, MYO1E, MYO3B, MYO6, MYOF, MYOM1, MYOM2, NAA50, NAAA, NACA, NAE1, NAGA, NAGK, NAGLU, NAMPT, NANS, NAP1L1, NAP1L4, NAPA, NAPRT, NARS1, NASP, NAT10, NAXE, NBEAL2, NCCRP1, NCKAP1, NCSTN, NDRG1, NDRG2, NDUFA13, NDUFA2, NDUFA8, NDUFA9, NDUFB10, NDUFB11, NDUFB4, NDUFS1, NDUFS2, NDUFS3, NDUFS4, NDUFS8, NDUFV2, NECTIN4, NEDD8, NENF, NES, NEU2, NEXN, NFKB1, NHERF1, NHP2, NIBAN1, NIBAN2, NID1, NID2, NIPSNAP1, NIPSNAP2, NIT1, NIT2, NKPD1, NME1, NME2, NMT1, NNMT, NNT, NOLC1, NONO, NOP2, NOP56, NOP58, NOTCH3, NOTCH4, NPC1, NPC2, NPEPL1, NPEPPS, NPLOC4, NPM1, NPTN, NQO1, NQO2, NRDC, NRM, NSDHL, NSF, NSFL1C, NSUN2, NT5C, NT5C2, NT5C3A, NT5E, NUCB1, NUCKS1, NUCLEOLIN, NUDC, NUDT16, NUDT21, NUDT5, NUMA1, NUMB, NUP107, NUP153, NUP155, NUP54, NUP62, NUP93, NUP98, NUTF2, NXN, OCIAD2, OGA, OGDH, OGN, OLA1, OLFML1, OLFML3, OPA1, OPRPN, ORM1, ORM2, OSBPL8, OSTF1, OTUB1, OTULIN, OXSR1, P4HA1, P4HA2, P4HB, PA2G4, PABPC1, PABPC4, PABPN1, PACSIN2, PACSIN3, PADI1, PADI2, PAFAH1B1, PAFAH1B2, PAFAH1B3, PAICS, PAK2, PALLD, PARK7, PARP1, PARVA, PAXX, PBDC1, PC, PCBP1, PCBP2, PCK2, PCMT1, PCNA, PCNP, PCOLCE, PCP4, PCYOX1, PCYT1A, PDAP1, PDCD10, PDCD4, PDCD5, PDCD6, PDCD6IP, PDHA1, PDHB, PDIA3, PDIA4, PDIA6, PDLIM1, PDLIM4, PDLIM5, PDLIM7, PDXK, PEA15, PEBP1, PEF1, PELP1, PEPD, PES1, PEX11B, PFDN1, PFDN2, PFDN4, PFDN6, PFKL, PFKM, PFKP, PFN1, PFN2, PGAM1, PGAM5, PGD, PGK1, PGLS, PGLYRP2, PGM1, PGM2, PGM3, PGM5, PGRMC1, PGRMC2, PHB1, PHB2, PHF5A, PHGDH, PI4K2A, PIGR, PIN4, PIP, PITHD1, PITPNA, PITPNB, PKM, PKP1, PKP3, PLA2G4B, PLA2G4E, PLB1, PLBD1, PLBD2, PLCB3, PLCD1, PLCD3, PLCH1, PLCXD1, PLD2, PLD3, PLEC, PLG, PLIN3, PLOD1, PLOD2, PLOD3, PLP2, PLS3, PLSCR3, PLTP, PLVAP, PLXNB2, PM20D1, PML, PMPCA, PMPCB, PMVK, PNP, PNPT1, PODN, POF1B, POR, POSTN, POTEE, PPA1, PPA2, PPCS, PPIA, PPIB, PPIC, PPID, PPIH, PPL, PPM1A, PPME1, PPOX, PPP1CA, PPP1CB, PPP1CC, PPP1R12A, PPP1R13L, PPP1R14B, PPP1R7, PPP2R1A, PPP2R2A, PPP3CA, PPP4C, PPP4R1, PPT1, PRB4, PRCP, PRDX1, PRDX2, PRDX3, PRDX4, PRDX5, PRDX6, PRELP, PREP, PRH1, PRKAA1, PRKACB, PRKAG1, PRKAR1A, PRKAR2A, PRKCSH, PRKDC, PRMT1, PRMT5, PRNP, PROCR, PROM2, PROS1, PRPF19, PRPF3, PRPF6, PRPF8, PRPS2, PRR4, PRRC1, PRSS3, PRSS8, PRTN3, PRXL2A, PSAPL1, PSMA1, PSMA2, PSMA3, PSMA4, PSMA5, PSMA6, PSMA7, PSMB1, PSMB2, PSMB3, PSMB4, PSMB5, PSMB6, PSMB7, PSMB8, PSMB9, PSMC1, PSMC2, PSMC3, PSMC4, PSMC5, PSMC6, PSMD1, PSMD10, PSMD11, PSMD12, PSMD13, PSMD14, PSMD2, PSMD3, PSMD4, PSMD5, PSMD6, PSMD7, PSMD8, PSMD9, PSME1, PSME2, PSME3, PSMG2, PSPH, PTBP1, PTBP2, PTBP3, PTGES, PTGES2, PTGES3, PTGFRN, PTGR1, PTGS1, PTK6, PTK7, PTMA, PTMS, PTPA, PTPN1, PTPN11, PTPRC, PTPRZ1, PUF60, PURA, PURB, PXDN, PXMP4, PYCARD, PYGB, PYGL, PYM1, PZP, QARS1, QDPR, QKI, QPCT, QSOX1, RAB10, RAB13, RAB14, RAB15, RAB18, RAB1A, RAB1B, RAB21, RAB25, RAB27B, RAB2A, RAB31, RAB33B, RAB34, RAB35, RAB38, RAB3GAP2, RAB5A, RAB5C, RAB6A, RAB7A, RABEP1, RABL6, RAC1, RAC2, RACK1, RAD23B, RALA, RALB, RALY, RAN, RANBP1, RANBP2, RANGAP1, RAP2B, RARS1, RASAL1, RBBP4, RBBP7, RBM12, RBM14, RBM25, RBM3, RBM39, RBM8A, RBMX, RBP1, RCC1, RCC2, RCN1, RCN2, RCN3, RCOR1, RDH12, RDX, RECQL, REEP5, REEP6, RELA, REXO2, RHOA, RHOG, RIC8A, RIN3, RMDN3, RNASE7, RNASET2, RNH1, RNPEP, RNPS1, RO60, ROCK2, RPA1, RPF2, RPIA, RPL10, RPL10A, RPL11, RPL12, RPL13, RPL13A, RPL14, RPL15, RPL17, RPL18, RPL18A, RPL19, RPL21, RPL22, RPL22L1, RPL23, RPL23A, RPL24, RPL26, RPL27, RPL27A, RPL28, RPL29, RPL3, RPL30, RPL31, RPL32, RPL34, RPL35, RPL35A, RPL36, RPL38, RPL4, RPL5, RPL6, RPL7, RPL7A, RPL8, RPL9, RPLP0, RPLP1, RPLP2, RPN1, RPN2, RPRD1B, RPS10, RPS11, RPS12, RPS13, RPS14, RPS15, RPS15A, RPS16, RPS17, RPS18, RPS19, RPS2, RPS20, RPS21, RPS23, RPS24, RPS25, RPS26, RPS27, RPS28, RPS29, RPS3, RPS3A, RPS4X, RPS5, RPS6, RPS6KA3, RPS7, RPS8, RPS9, RPSA, RPTN, RRAGA, RRAS, RRBP1, RRP12, RRS1, RSL1D1, RSU1, RTCA, RTCB, RTN3, RTN4, RTRAF, RUVBL1, RUVBL2, S100A10, S100A11, S100A12, S100A13, S100A14, S100A16, S100A2, S100A4, S100A6, S100A7, S100A7A, S100A8, S100A9, S100P, SAA4, SACK1B, SACK1H, SAE1, SAFB, SAMD9, SAMHD1, SAMM50, SAP18, SAR1A, SARNP, SARS1, SART3, SBDS, SBSN, SCARB2, SCCPDH, SCEL, SCFD1, SCGB1A1, SCGB1D1, SCGB1D2, SCGB2A1, SCGB2A2, SCGN, SCP2, SCPEP1, SCRIB, SCRN1, SCYL2, SDC1, SDCBP2, SDHA, SDHB, SDR16C5, SDR9C7, SEC11A, SEC14L2, SEC22B, SEC23A, SEC23B, SEC24C, SEC31A, SEC61A1, SEC61B, SEC61G, SEC63, SELENBP1, SEMG1, SEMG2, SEPTIN10, SEPTIN11, SEPTIN2, SEPTIN7, SEPTIN8, SEPTIN9, SERBP1, SERPINA1, SERPINA12, SERPINA3, SERPINA6, SERPINA7, SERPINB1, SERPINB12, SERPINB13, SERPINB2, SERPINB3, SERPINB4, SERPINB5, SERPINB7, SERPINB8, SERPINB9, SERPINC1, SERPIND1, SERPINF1, SERPINF2, SERPING1, SERPINH1, SET, SF1, SF3A1, SF3A3, SF3B1, SF3B2, SF3B3, SF3B4, SFI1, SFN, SFPQ, SFXN1, SFXN3, SGPL1, SGSH, SH3BGRL, SH3BGRL3, SH3BP1, SH3GL1, SH3GLB1, SH3GLB2, SHMT2, SHPK, SIAE, SIDT2, SIGMAR1, SIPA1, SKIC2, SKIC8, SKP1, SLC12A2, SLC1A5, SLC25A1, SLC25A11, SLC25A13, SLC25A24, SLC25A3, SLC25A4, SLC25A5, SLC25A6, SLC27A3, SLC2A1, SLC30A7, SLC35A4, SLC35F6, SLC3A2, SLC4A1, SLC75A1, SLC7A5, SLC9C1, SLIRP, SLK, SLURP2, SMC1A, SMC3, SMPD1, SMPD3, SMR3B, SMU1, SNCG, SND1, SNRNP200, SNRNP40, SNRNP70, SNRPA, SNRPA1, SNRPD1, SNRPD2, SNRPD3, SNRPE, SNRPF, SNTB2, SNU13, SNX1, SNX12, SNX2, SNX3, SNX5, SNX6, SOD1, SOD2, SOD3, SON, SORD, SPCS1, SPCS2, SPCS3, SPINK5, SPINT1, SPR, SPRR3, SPTA1, SPTAN1, SPTB, SPTBN1, SPTBN2, SPTLC1, SQOR, SRC, SRCIN1, SRGAP2, SRI, SRM, SRP14, SRP54, SRP68, SRP72, SRP9, SRPX, SRPX2, SRRM2, SRRT, SRSF1, SRSF2, SRSF3, SRSF4, SRSF6, SRSF7, SRSF9, SSB, SSBP1, SSH3, SSR1, SSR4, SSRP1, ST13, STARD10, STARD3, STAT1, STAT2, STAT3, STIM1, STIP1, STK24, STMN1, STOM, STOML2, STRAP, STS, STT3A, STXBP1, STXBP2, STXBP5, SUB1, SUCLA2, SUCLG1, SUCLG2, SUGT1, SULT2B1, SUMF2, SUN1, SUN2, SUPT16H, SURF4, SYNCRIP, SYNE2, SYNGR2, SYNJ2BP, SYNM, SYNPO2, SYPL1, SYTL1, TACSTD2, TADA2B, TAF15, TAGLN, TAGLN2, TALDO1, TAP2, TAPBP, TARDBP, TARS1, TAX1BP3, TBCA, TBCB, TBCD, TBCK, TCERG1, TCN1, TCOF1, TCP1, TECR, TES, TF, TFG, TFRC, TGFBI, TGM1, TGM2, TGM3, TGM5, THBS1, THBS2, THRAP3, THY1, TIGAR, TIMP1, TIMP3, TINAGL1, TINCR, TIPRL, TJP1, TJP2, TKFC, TKT, TKTL2, TLN1, TM9SF2, TM9SF4, TMA7, TMCO1, TMED10, TMED2, TMED4, TMED7, TMED9, TMEM109, TMEM167A, TMEM256, TMEM33, TMEM40, TMEM43, TMEM50A, TMEM63A, TMOD3, TMPO, TMSB10, TMSB4X, TMTC3, TMX1, TMX3, TMX4, TNC, TNFAIP2, TNFAIP8, TNNC2, TNPO1, TNXB, TOLLIP, TOM1, TOM1L2, TOMM22, TOMM34, TOMM40, TOMM5, TOMM7, TOMM70, TOP1, TOP2B, TOR1AIP1, TP53I3, TPD52L1, TPD52L2, TPI1, TPM1, TPM2, TPM3, TPM4, TPP1, TPP2, TPR, TPRG1, TPT1, TRA2A, TRA2B, TRADD, TRAP1, TRAPPC3, TREX2, TRIM16, TRIM25, TRIM28, TRIM29, TRMT10C, TRMT112, TRPV5, TSG101, TSLIG3B, TSN, TSPO, TST, TTLL12, TTN, TTR, TUBA1A, TUBA4A, TUBB, TUBB2A, TUBB3, TUBB4B, TUBB6, TUFM, TULP2, TWF1, TWF2, TXN, TXNDC12, TXNDC17, TXNDC5, TXNL1, TXNRD2, TYMP, U2AF1, U2AF2, U2SURP, UAP1L1, UBA1, UBA2, UBA3, UBA5, UBA6, UBAP2L, UBE2I, UBE2L3, UBE2M, UBE2N, UBE2V1, UBE2Z, UBL3, UBLCP1, UBQLN1, UBTF, UBXN1, UCHL3, UFD1, UFL1, UFM1, UGDH, UGGT1, UGP2, UMPS, UNC45A, UPF1, UPP1, UQCR10, UQCRB, UQCRC1, UQCRC2, UQCRFS1, UQCRQ, USO1, USP14, USP15, USP5, USP7, USP9X, UTP4, UTRN, VAMP7, VAMP8, VAPA, VAPB, VARS1, VASP, VAT1, VCAN, VCL, VCP, VDAC1, VDAC2, VDAC3, VIM, VKORC1L1, VPS13C, VPS18, VPS25, VPS26A, VPS35, VPS36, VPS4B, VPS51, VSIG8, VSNL1, VTA1, VTN, VWA1, VWA5A, VWF, WARS1, WASF2, WASL, WDR1, WDR18, WDR75, WDR77, WDR91, WSCD1, XPO1, XPO7, XRCC5, XRCC6, XRN2, YARS1, YBX1, YBX3, YKT6, YOD1, YWHAB, YWHAE, YWHAG, YWHAH, YWHAQ, YWHAZ, ZC3HAV1, ZG16B, ZNF185, ZNF207, ZYX, ZZEF1
Column: 41467_2024_54643_MOESM5_ESM.xlsx-a_Breast_Cancer_Protein_ID-Unnamed_1

Genes (1773): A1BG, A2M, A2ML1, AARS1, ABCD3, ABCE1, ABCF1, ABCF3, ABHD14B, ABI1, ABRACL, ACAA1, ACAA2, ACADM, ACADVL, ACAT1, ACAT2, ACIN1, ACLY, ACO1, ACO2, ACOT7, ACP1, ACP3, ACSL1, ACTA1, ACTBL2, ACTG2, ACTN1, ACTN4, ACTR1A, ACTR2, ACTR3, ADH1B, ADH5, ADK, ADRM1, ADSL, AEBP1, AGA, AGL, AGRN, AGT, AHCY, AHNAK, AHNAK2, AHSA1, AHSG, AIFM1, AIMP1, AIMP2, AK1, AK2, AK3, AK4, AKR1A1, AKR1B1, AKR1B10, AKR1E2, ALAD, ALB, ALDH16A1, ALDH1A1, ALDH2, ALDH3A2, ALDH4A1, ALDH7A1, ALDH9A1, ALDOA, ALDOC, ALOX12B, ALOXE3, ALYREF, AMBP, ANP32A, ANP32B, ANXA1, ANXA11, ANXA2, ANXA3, ANXA4, ANXA5, ANXA6, ANXA7, ANXA8, ANXA8L1, AP1B1, AP1G1, AP1M2, AP2A1, AP2A2, AP2B1, AP2M1, AP2S1, AP3B1, APBA1, APCS, APEH, APEX1, API5, APMAP, APOA1, APOA2, APOB, APOC1, APOD, APOE, APOH, APOL1, APRT, ARCN1, ARF4, ARF5, ARF6, ARG1, ARHGAP1, ARHGDIA, ARHGDIB, ARL1, ARL6IP5, ARL8B, ARPC1A, ARPC1B, ARPC2, ARPC3, ARPC4, ARPC5, ARPC5L, ASAH1, ASPH, ASPN, ASPRV1, ASS1, ATG3, ATIC, ATL2, ATL3, ATOX1, ATP12A, ATP1A1, ATP1B1, ATP1B3, ATP2A2, ATP2B4, ATP5F1A, ATP5F1B, ATP5F1C, ATP5F1D, ATP5ME, ATP5MG, ATP5PB, ATP5PD, ATP5PO, ATP6V0A1, ATP6V0D1, ATP6V1A, ATP6V1B2, ATP6V1D, ATP6V1E1, ATP6V1G1, ATP6V1H, AZGP1, B2M, BAG3, BAIAP2, BANF1, BCAM, BCAP31, BDH2, BGN, BICD2, BID, BLMH, BLOC1S2, BLVRA, BLVRB, BOLA2, BPIFA1, BRIX1, BSG, BTF3, BTF3L4, BUB3, BZW1, BZW2, C11orf68, C1QA, C1QB, C1QBP, C1QC, C2, C3, C4A, C4BPA, C5, C6, C8A, C8B, C8G, C9, CA1, CA2, CAB39, CACYBP, CAD, CALD1, CALML3, CALML5, CALR, CALU, CAMK2D, CAND1, CANX, CAP1, CAPG, CAPN1, CAPN2, CAPNS1, CAPNS2, CAPRIN1, CAPZA1, CAPZA2, CAPZB, CARHSP1, CARS1, CASK, CASP1, CASP14, CAST, CAT, CAV1, CAVIN1, CAVIN3, CBR1, CBR3, CBX3, CCAR2, CCDC6, CCT2, CCT3, CCT4, CCT5, CCT6A, CCT7, CCT8, CD109, CD14, CD1D, CD2AP, CD44, CD47, CD59, CD74, CD9, CDC37, CDC42, CDC5L, CDCP1, CDH1, CDH3, CDSN, CEACAM5, CELSR2, CFB, CFD, CFH, CFL1, CHCHD3, CHMP3, CHMP4A, CHMP4B, CHP1, CIAO1, CKAP4, CKB, CKMT1A, CLCA2, CLIC1, CLIC3, CLIC4, CLINT1, CLIP1, CLTB, CLTC, CLU, CMA1, CMAS, CMPK1, CNDP2, CNN1, CNN2, CNOT12, CNP, CNPY2, COASY, COL12A1, COL14A1, COL15A1, COL16A1, COL18A1, COL1A1, COL1A2, COL21A1, COL2A1, COL3A1, COL4A1, COL4A2, COL5A1, COL5A2, COL5A3, COL6A1, COL6A2, COL6A3, COL7A1, COLGALT1, COMMD2, COMT, COPA, COPB1, COPB2, COPE, COPG1, COPS3, COPS4, COPS5, COPS8, COPZ1, CORO1A, CORO1B, CORO1C, COTL1, COX4I1, COX5A, COX5B, COX6C, COX7A2, COX7C, COXFA4, CP, CPA3, CPA4, CPNE1, CPNE3, CPSF6, CRABP2, CREG1, CRIP2, CRKL, CRYBG1, CRYZ, CS, CSDE1, CSE1L, CSK, CSNK1A1, CSRP1, CST3, CST6, CSTA, CSTB, CTBP1, CTNNA1, CTNNB1, CTNND1, CTPS1, CTSA, CTSB, CTSC, CTSD, CTSG, CTSH, CTSZ, CTTN, CUL1, CUL4A, CYB5B, CYB5R1, CYB5R2, CYB5R3, CYC1, CYCS, CYFIP1, CYRIB, DAD1, DARS1, DAZAP1, DBI, DBNL, DBT, DCD, DCN, DCPS, DCTN1, DCTN2, DCXR, DDAH2, DDB1, DDOST, DDRGK1, DDT, DDX1, DDX17, DDX21, DDX23, DDX39B, DDX3X, DDX42, DDX46, DDX5, DDX6, DECR1, DEK, DERA, DES, DGKA, DHRS7, DHX15, DHX9, DIABLO, DIAPH2, DKC1, DLAT, DLD, DLST, DMBT1, DMKN, DNAJB1, DNAJB11, DNAJC13, DNAJC3, DNAJC8, DNASE2, DNM1L, DNM2, DNPEP, DPM1, DPP3, DPP7, DPT, DPYD, DPYSL2, DPYSL3, DRAP1, DSC1, DSC2, DSC3, DSG1, DSG2, DSG3, DSP, DSTN, DTD1, DUSP23, DUSP3, DYNC1H1, DYNC1I2, EBNA1BP2, ECH1, ECHDC1, ECHS1, ECM1, EDF1, EEA1, EEF1A2, EEF1B2, EEF1D, EEF1E1, EEF1G, EEF2, EFEMP1, EFHD2, EFTUD2, EGFR, EHD1, EHD2, EHD4, EIF2AK2, EIF2B4, EIF2S1, EIF2S2, EIF2S3, EIF3A, EIF3B, EIF3D, EIF3E, EIF3F, EIF3G, EIF3H, EIF3I, EIF3J, EIF3L, EIF4A1, EIF4A2, EIF4A3, EIF4E, EIF4G1, EIF4G2, EIF4H, EIF5, EIF5A, EIF6, ELAVL1, ELOB, EMC1, EMD, EMILIN1, EML2, EML4, ENDOD1, ENO1, ENOPH1, EPHX1, EPPK1, EPRS1, EPS8L2, ERAP1, ERH, ERLIN1, ERLIN2, ERMP1, ERO1A, ERP29, ERP44, ESD, ESYT1, ETF1, ETFA, ETFB, ETHE1, EVPL, EWSR1, EXOC3, EZR, F11R, F12, F13A1, F2, FABP4, FABP5, FAM162A, FARSA, FARSB, FASN, FAU, FBL, FBLL1, FBLN1, FBLN2, FBLN5, FBN1, FBP1, FCER1G, FCGR3A, FDPS, FDXR, FEN1, FERMT3, FGA, FGB, FGG, FH, FHL1, FIS1, FKBP1A, FKBP2, FKBP3, FKBP4, FKBP9, FLG, FLG2, FLII, FLNA, FLNB, FLOT1, FLOT2, FMOD, FN1, FNTA, FSCN1, FTH1, FTL, FUBP1, FUBP3, FUS, FXR1, G3BP1, G6PD, GAA, GALK1, GANAB, GAPDH, GAR1, GARS1, GART, GBA1, GBE1, GBP1, GBP2, GC, GCN1, GDI1, GDI2, GDPD3, GET3, GFM1, GFPT1, GFUS, GGCT, GGH, GH2, GIMAP4, GLA, GLB1, GLO1, GLOD4, GLRX, GLRX3, GLUD1, GLUL, GM2A, GMFB, GMPPA, GMPPB, GMPS, GNA13, GNAI2, GNAI3, GNAS, GNB1, GNB2, GNG12, GNPDA1, GOLGA3, GOPC, GOT1, GOT2, GPC1, GPI, GPLD1, GPNMB, GPS1, GPX1, GPX3, GPX4, GRB2, GRHPR, GRIA2, GRWD1, GSDMA, GSDME, GSN, GSPT1, GSS, GSTK1, GSTM1, GSTM3, GSTO1, GSTP1, GTF2I, GUSB, GYG1, GYS1, H1-0, H1-10, H1-2, H1-3, H1-4, H1-5, H2AC21, H2BC11, H3-7, H4C1, HADH, HADHA, HADHB, HAGH, HAL, HARS1, HBA1, HBB, HBD, HBG1, HBG2, HCFC1, HDGF, HDLBP, HEBP2, HEXA, HEXB, HIBADH, HIGD1A, HINT1, HIP1R, HK1, HLA-A, HLA-B, HLA-DRA, HLA-DRB1, HLA-DRB3, HMGB1, HMGB2, HMGB3, HMOX1, HNRNPA0, HNRNPA1, HNRNPA2B1, HNRNPA3, HNRNPAB, HNRNPC, HNRNPD, HNRNPDL, HNRNPF, HNRNPH1, HNRNPH2, HNRNPH3, HNRNPK, HNRNPL, HNRNPM, HNRNPR, HNRNPU, HNRNPUL1, HNRNPUL2, HP, HP1BP3, HPR, HPRT1, HPX, HRG, HRNR, HS1BP3, HSD17B10, HSD17B12, HSD17B4, HSP90AA1, HSP90AB1, HSP90B1, HSPA2, HSPA4, HSPA4L, HSPA5, HSPA8, HSPA9, HSPB1, HSPD1, HSPE1, HSPG2, HSPH1, HTATIP2, HTRA1, HUWE1, HYOU1, IAH1, IARS1, IARS2, IDE, IDH1, IDH2, IDH3A, IDH3G, IFI16, IGLL5, IL18, IL1RN, IL36G, ILF2, ILF3, IMMT, IMPA1, IMPA2, IMPDH2, INF2, IPO4, IPO5, IPO7, IPO9, IQGAP1, IQGAP2, IRF6, ISOC1, ITGA2, ITGA3, ITGA6, ITGAM, ITGB1, ITGB4, ITGB6, ITIH1, ITIH2, ITIH4, IVL, JCHAIN, JMJD7, JPT2, JUP, KARS1, KCTD12, KDSR, KHDRBS1, KHSRP, KIF5B, KLC1, KLK10, KNG1, KPLCE, KPNB1, KPRP, KRAS, KREMEN2, KRT1, KRT10, KRT12, KRT13, KRT14, KRT15, KRT16, KRT17, KRT18, KRT19, KRT2, KRT23, KRT25, KRT28, KRT3, KRT31, KRT4, KRT5, KRT6A, KRT6B, KRT7, KRT72, KRT73, KRT75, KRT76, KRT77, KRT78, KRT79, KRT8, KRT80, KRT85, KRT9, KTN1, LACRT, LAD1, LAMA1, LAMA3, LAMA4, LAMA5, LAMB1, LAMB2, LAMB3, LAMC1, LAMC2, LAMP1, LAMP2, LAMTOR3, LANCL1, LAP3, LARP1, LASP1, LBP, LCN1, LCN2, LCP1, LDHA, LDHB, LGALS1, LGALS3, LGALS3BP, LGALS7, LGALSL, LHPP, LIMA1, LIN7C, LMAN1, LMAN2, LMNA, LMNB1, LMNB2, LNPEP, LPA, LPCAT2, LPP, LRPPRC, LRRC47, LRRC59, LRRK1, LSM2, LSM3, LSM8, LTA4H, LTBP2, LTF, LUC7L2, LUM, LY6D, LYPLA1, LYPLA2, LYZ, M6PR, MACF1, MACROH2A1, MACROH2A2, MAK, MAL2, MAOB, MAP4, MAPK1, MAPK14, MAPK3, MAPRE1, MARCKS, MARS1, MAT2A, MAT2B, MATR3, MBOAT7, MCM10, MCTS1, MDH1, MDH2, ME1, ME2, MEAK7, MED23, METAP2, MFAP4, MFGE8, MGST1, MGST2, MGST3, MICALL1, MIF, MLEC, MOGS, MPO, MPST, MRPS34, MSN, MT-CO2, MTA2, MTCH2, MTDH, MTHFD1, MTPN, MVD, MVP, MYBBP1A, MYG1, MYH10, MYH13, MYH14, MYH4, MYH9, MYL6, MYL9, MYLK, MYO18A, MYO1B, MYO1C, MYO1D, MYO3B, MYOF, MYOM1, NAA50, NACA, NAE1, NAGK, NAMPT, NANS, NAP1L1, NAP1L4, NAPA, NAPRT, NARS1, NASP, NAT10, NAXE, NCCRP1, NCKAP1, NCSTN, NDRG1, NDUFA13, NDUFA9, NDUFB10, NDUFB11, NDUFB4, NDUFS1, NDUFS2, NDUFS3, NDUFS4, NDUFS8, NDUFV2, NEDD8, NEU2, NFKB1, NHERF1, NHP2, NIBAN2, NID1, NID2, NIPSNAP1, NIPSNAP2, NIT1, NIT2, NME1, NME2, NMT1, NNMT, NNT, NONO, NOP2, NOP56, NOP58, NPC2, NPEPPS, NPM1, NQO1, NQO2, NRDC, NSF, NSFL1C, NSUN2, NT5C, NT5C2, NUCB1, NUCKS1, NUCLEOLIN, NUDC, NUDT21, NUDT5, NUMA1, NUMB, NUP107, NUP62, NUP93, NUTF2, NXN, OCIAD2, OGDH, OGN, OLA1, OLFML1, OLFML3, ORM1, ORM2, OSTF1, OTUB1, OXSR1, P4HA1, P4HA2, P4HB, PA2G4, PABPC1, PABPN1, PACSIN2, PAFAH1B1, PAFAH1B2, PAFAH1B3, PAICS, PAK2, PALLD, PARK7, PARP1, PAXX, PBDC1, PC, PCBP1, PCBP2, PCMT1, PCNA, PCOLCE, PCYOX1, PCYT1A, PDAP1, PDCD10, PDCD4, PDCD5, PDCD6, PDCD6IP, PDHA1, PDHB, PDIA3, PDIA4, PDIA6, PDLIM1, PDLIM4, PDLIM5, PDLIM7, PDXK, PEA15, PEBP1, PEPD, PES1, PEX11B, PFDN1, PFDN2, PFDN6, PFKL, PFKM, PFKP, PFN1, PFN2, PGAM1, PGAM5, PGD, PGK1, PGLS, PGLYRP2, PGM1, PGM2, PGM5, PGRMC1, PGRMC2, PHB1, PHB2, PHGDH, PI4K2A, PIGR, PIP, PITHD1, PITPNB, PKM, PKP1, PKP3, PLBD1, PLBD2, PLCB3, PLCH1, PLD3, PLEC, PLG, PLIN3, PLP2, PLS3, PLTP, PLXNB2, PML, PMVK, PNP, POF1B, POR, POSTN, POTEE, PPA1, PPA2, PPCS, PPIA, PPIB, PPIC, PPID, PPIH, PPL, PPME1, PPP1CA, PPP1CB, PPP1CC, PPP1R12A, PPP1R13L, PPP1R14B, PPP1R7, PPP2R1A, PPP2R2A, PPP3CA, PPT1, PRDX1, PRDX2, PRDX3, PRDX4, PRDX5, PRDX6, PRELP, PREP, PRKACB, PRKAR1A, PRKAR2A, PRKCSH, PRKDC, PRMT1, PRMT5, PROS1, PRPF19, PRPF6, PRPF8, PRPS2, PRR4, PRRC1, PRSS3, PRXL2A, PSMA1, PSMA2, PSMA3, PSMA4, PSMA5, PSMA6, PSMA7, PSMB1, PSMB2, PSMB3, PSMB4, PSMB5, PSMB6, PSMB7, PSMB8, PSMB9, PSMC1, PSMC2, PSMC3, PSMC4, PSMC5, PSMC6, PSMD1, PSMD11, PSMD12, PSMD13, PSMD14, PSMD2, PSMD3, PSMD4, PSMD5, PSMD6, PSMD7, PSMD8, PSMD9, PSME1, PSME2, PSME3, PSPH, PTBP1, PTBP3, PTGES, PTGES3, PTGFRN, PTGR1, PTK6, PTK7, PTMS, PTPA, PTPN1, PTPRC, PUF60, PURB, PYCARD, PYGB, PYGL, QARS1, QDPR, QSOX1, RAB10, RAB13, RAB14, RAB15, RAB18, RAB1A, RAB1B, RAB21, RAB25, RAB27B, RAB2A, RAB31, RAB33B, RAB34, RAB35, RAB38, RAB5C, RAB6A, RAB7A, RABEP1, RAC1, RAC2, RACK1, RAD23B, RALA, RALB, RALY, RAN, RANBP1, RANBP2, RANGAP1, RAP2B, RARS1, RBBP7, RBM14, RBM25, RBM3, RBM39, RBM8A, RBMX, RBP1, RCC1, RCC2, RCN1, RCN2, RECQL, REEP5, REXO2, RHOA, RHOG, RIC8A, RIN3, RNASE7, RNH1, RNPEP, RNPS1, RO60, RPF2, RPL10, RPL10A, RPL11, RPL12, RPL13, RPL13A, RPL14, RPL15, RPL17, RPL18, RPL18A, RPL19, RPL21, RPL22, RPL22L1, RPL23, RPL23A, RPL24, RPL26, RPL27, RPL27A, RPL28, RPL29, RPL3, RPL30, RPL31, RPL32, RPL34, RPL35, RPL35A, RPL36, RPL38, RPL4, RPL5, RPL6, RPL7, RPL7A, RPL8, RPL9, RPLP0, RPLP1, RPLP2, RPN1, RPN2, RPRD1B, RPS10, RPS11, RPS12, RPS13, RPS14, RPS15, RPS15A, RPS16, RPS17, RPS18, RPS19, RPS2, RPS20, RPS21, RPS23, RPS24, RPS25, RPS26, RPS27, RPS28, RPS29, RPS3, RPS3A, RPS4X, RPS5, RPS6, RPS6KA3, RPS7, RPS8, RPS9, RPSA, RRAS, RRBP1, RRS1, RSL1D1, RSU1, RTCA, RTCB, RTN3, RTN4, RTRAF, RUVBL1, RUVBL2, S100A10, S100A11, S100A13, S100A14, S100A16, S100A2, S100A4, S100A6, S100A7, S100A7A, S100A8, S100A9, S100P, SAA4, SACK1B, SACK1H, SAE1, SAMD9, SAMHD1, SAP18, SAR1A, SARNP, SARS1, SART3, SBDS, SBSN, SCARB2, SCFD1, SCGB1D1, SCGB1D2, SCGB2A2, SCGN, SCP2, SCPEP1, SCRIB, SCRN1, SDC1, SDHA, SDR9C7, SEC11A, SEC14L2, SEC22B, SEC23A, SEC23B, SEC24C, SEC31A, SEC61A1, SEC61B, SEC61G, SEC63, SELENBP1, SEPTIN10, SEPTIN11, SEPTIN2, SEPTIN7, SEPTIN8, SEPTIN9, SERBP1, SERPINA1, SERPINA12, SERPINA3, SERPINA6, SERPINA7, SERPINB1, SERPINB12, SERPINB13, SERPINB2, SERPINB3, SERPINB4, SERPINB5, SERPINB7, SERPINB8, SERPINB9, SERPINC1, SERPIND1, SERPINF1, SERPINF2, SERPING1, SERPINH1, SET, SF1, SF3A1, SF3A3, SF3B1, SF3B2, SF3B3, SFI1, SFN, SFPQ, SFXN1, SFXN3, SH3BGRL, SH3BGRL3, SH3GL1, SH3GLB1, SHMT2, SKP1, SLC25A11, SLC25A13, SLC25A24, SLC25A3, SLC25A5, SLC25A6, SLC2A1, SLC35A4, SLC3A2, SLC75A1, SLC7A5, SLK, SMC1A, SMR3B, SND1, SNRNP200, SNRNP40, SNRNP70, SNRPA, SNRPA1, SNRPD1, SNRPD2, SNRPD3, SNRPE, SNRPF, SNU13, SNX1, SNX12, SNX2, SNX3, SNX6, SOD1, SOD2, SOD3, SPCS1, SPCS2, SPCS3, SPINT1, SPR, SPTAN1, SPTBN1, SPTBN2, SPTLC1, SQOR, SRC, SRCIN1, SRI, SRM, SRP14, SRP68, SRP9, SRRM2, SRRT, SRSF1, SRSF2, SRSF3, SRSF4, SRSF6, SRSF7, SRSF9, SSB, SSBP1, SSH3, SSR1, SSR4, SSRP1, ST13, STARD10, STARD3, STAT1, STAT3, STIM1, STIP1, STK24, STMN1, STOM, STOML2, STRAP, STT3A, SUB1, SUCLA2, SUCLG1, SUCLG2, SUGT1, SUMF2, SUN1, SUN2, SUPT16H, SURF4, SYNCRIP, SYNE2, SYNGR2, SYPL1, SYTL1, TACSTD2, TADA2B, TAF15, TAGLN, TAGLN2, TALDO1, TAPBP, TARDBP, TARS1, TBCA, TBCB, TCERG1, TCOF1, TCP1, TES, TF, TFG, TFRC, TGFBI, TGM1, TGM2, TGM3, TGM5, THBS1, THRAP3, THY1, TIGAR, TIMP1, TINAGL1, TIPRL, TJP1, TJP2, TKT, TLN1, TM9SF4, TMCO1, TMED10, TMED2, TMED4, TMED7, TMED9, TMEM109, TMEM167A, TMEM43, TMOD3, TMPO, TMPRSS13, TMSB10, TMSB4X, TMX1, TMX3, TMX4, TNC, TNFAIP2, TNPO1, TOLLIP, TOM1, TOMM22, TOMM34, TOMM40, TOMM5, TOMM7, TOP1, TOR1AIP1, TP53I3, TPD52L1, TPD52L2, TPI1, TPM1, TPM2, TPM3, TPM4, TPP1, TPP2, TPR, TPT1, TRA2A, TRA2B, TRAPPC3, TRIM16, TRIM25, TRIM28, TRIM29, TRMT112, TRPV5, TSLIG3B, TSN, TSPO, TST, TTLL12, TTR, TUBA1A, TUBA4A, TUBB, TUBB2A, TUBB3, TUBB4B, TUBB6, TUFM, TULP2, TWF1, TWF2, TXN, TXNDC17, TXNDC5, TXNL1, TYMP, U2AF1, U2AF2, UAP1L1, UBA1, UBA2, UBA6, UBE2I, UBE2L3, UBE2M, UBE2N, UBE2V1, UBQLN1, UBTF, UCHL3, UFL1, UFM1, UGDH, UGGT1, UGP2, UMPS, UNC45A, UPF1, UPP1, UQCR10, UQCRB, UQCRC1, UQCRC2, UQCRFS1, UQCRQ, USO1, USP14, USP15, USP5, USP7, USP9X, VAPA, VAPB, VARS1, VASP, VAT1, VCAN, VCL, VCP, VDAC1, VDAC2, VDAC3, VIM, VPS25, VPS26A, VPS35, VPS36, VPS4B, VPS51, VSNL1, VTA1, VTN, VWA1, WARS1, WASF2, WDR1, WDR18, WDR77, WDR91, XPO1, XPO7, XRCC5, XRCC6, YARS1, YBX1, YBX3, YKT6, YOD1, YWHAB, YWHAE, YWHAG, YWHAH, YWHAQ, YWHAZ, ZG16B, ZNF185, ZNF207, ZYX
Column: 41467_2024_54643_MOESM5_ESM.xlsx-b_Breast_Cancer_DEP-Unnamed_1

Paper: PMC11730317 (part 2 of 3)
